Paper: PMC11313302
Gene lists read by software from the paper's tables and supplementary files (Rummagene). Names were converted to human gene symbols, whatever the organism studied; row order is not kept.

Column: materials-17-03859.nxml-Table_A3-Unnamed_0; materials-17-03859.nxml-Table_A4-Criteria_Prototype
Genes (6): C2, C3, C4A, C5, C6, C7
